Paper: PMC9888147
Source: Rummagene, which extracts columns of genes from supplementary tables. Genes are given as human symbols even where the study used another organism, and not in the table's order.

Column: v1.xml-TABLE_XVIII-Unnamed_0
Genes (8): C12orf57, C2, C3, C4A, C5, C6, C7, C9
